Gene lists read by software from the paper's tables and supplementary files (Rummagene). Names were converted to human gene symbols, whatever the organism studied; row order is not kept.

Genes (27): AGRN, ARL4A, CA2, CASP6, CBR4, CCNB2, CEL, CFH, COX10, DPYD, F2R, FCER1G, GM2A, HPRT1, ICAM5, ITGA2, LTA4H, MYO1E, PPM1D, PRMT5, PRNP, PVR, SCUBE2, SEC14L2, SLC25A38, TCL1A, TRIM28
Column: 42003_2021_2140_MOESM6_ESM.txt--CCND1
Caption: Supplemental Data 3

Genes (27): BLVRA, CCL24, CDC20, CLN6, CUL5, CXCL10, DOCK2, ENDOD1, FLNA, IL13, NEFH, NME1, PGD, PIF1, PLAG1, PSEN2, RBSN, RHOT1, RPS12, RSL1D1, SDF2L1, SNCG, TACR3, TAPBP, TENT5C, VHL, VWF
Column: 42003_2021_2140_MOESM6_ESM.txt--DDX58
Caption: Supplemental Data 3

Genes (27): ABCC3, ACAA1, AMD1, ANXA5, DAPK2, DDX39A, EPS8L2, FBXO34, FKBP2, FOXO3, GPRC5B, HNRNPC, HR, IL6ST, MFAP5, MYH9, PAK1, PDCD4, PDE4B, PKP1, RASA2, SERINC1, SLC25A28, SNX14, SRSF2, TAP1, TXN
Column: 42003_2021_2140_MOESM6_ESM.txt--SPHK1
Caption: Supplemental Data 3

Genes (27): ACADSB, BACH1, BMPR1B, CD209, COPS5, COQ9, CTSV, DARS1, FDXR, GINS2, HNRNPU, IRF6, IRS4, LCP2, LSP1, MARCKS, NEDD9, PAM, PDGFB, PTHLH, PTPN1, RABGAP1L, RDH11, SCARB1, SMOX, TM4SF1, XPO1
Column: 42003_2021_2140_MOESM6_ESM.txt--CD80
Caption: Supplemental Data 3

Genes (27): APLP2, B3GALT6, BLCAP, CAPN5, CXCR4, GCA, GPX4, HNRNPD, IL10RA, IL12B, IRF7, LDHB, MALL, NCOR2, NR3C1, PBK, PDPN, RDH11, SLC6A8, SMC1A, TGFBR3, TNFAIP3, TRIM29, TTPA, VCAM1, WIZ, XRCC6
Column: 42003_2021_2140_MOESM6_ESM.txt--TNFAIP8
Caption: Supplemental Data 3

Genes (27): ACTN4, ACVR2A, AQP3, CCK, DHX16, EHD1, ENO2, EPHA5, ETF1, HES6, IRF7, MAP6, MKNK2, MLLT11, MRPS30, ORC5, PKP2, PMS2, REEP1, RHOD, SFRP4, SLC25A3, SLC2A5, SOD1, SSPN, STRN, UNC13B
Column: 42003_2021_2140_MOESM6_ESM.txt--CCNL1
Caption: Supplemental Data 3

Genes (25): ABCB6, ACTG2, ASF1A, ATP1B1, CCNA1, CD82, CXCR3, EIF4A2, GCLC, GCNT2, INPP5F, LAMC2, LGALS1, MET, MRPL9, NUP93, PKD2, PRSS3, PTCD3, SAP30, SOX10, SRPX, ST6GAL1, TNFSF10, TRIM58
Column: 42003_2021_2140_MOESM6_ESM.txt--FUT4
Caption: Supplemental Data 3

Genes (25): ATP2A2, BDH2, CLIP2, COL4A2, DCN, EFNA1, EXOSC8, GUCY2D, KATNA1, LARGE1, LMO2, MAN1A1, MTHFD2, NEGR1, PHLDB1, PIGR, POLE3, PPIF, PRKCB, RACK1, RGS4, SH2B1, SNN, SPRED2, TCEA1
Column: 42003_2021_2140_MOESM6_ESM.txt--CCRL2
Caption: Supplemental Data 3

Genes (25): AVPR1A, CACNG1, CDC42, CDH6, CDKN1A, CSRP1, CXCL9, DHRS3, ENPP2, GLRX, GMPPA, HNRNPD, IGFBP1, MAP2K3, MLH1, MYBPC3, NF1, PICALM, POLD2, SELL, SLC25A12, SLC2A8, SLC31A2, ST14, VWA5A
Column: 42003_2021_2140_MOESM6_ESM.txt--SPSB1
Caption: Supplemental Data 3

Genes (24): ACKR3, ADAM23, BPNT1, FDFT1, FZD5, H2AZ1, HSPB8, HSPD1, IRF4, ITGA7, ITIH4, NCOA4, NDC80, NUP107, PIK3R5, PLXNB1, POLA2, PSMB8, PTPN6, SAT1, SERPINC1, SPHK2, TCHH, TIMM50
Column: 42003_2021_2140_MOESM6_ESM.txt--TSC22D1
Caption: Supplemental Data 3

Genes (24): AIFM1, AIMP2, ANG, CDCP1, F13A1, GAB2, GDE1, HDAC3, HIRA, IGFBP2, ITGA5, MRPL34, NCF4, NFKB1, NT5E, ORC2, PAM, PLCG1, PRKAR2B, PROS1, SERPINC1, SPTAN1, SYTL2, TLK1
Column: 42003_2021_2140_MOESM6_ESM.txt--B4GALT5
Caption: Supplemental Data 3

Genes (24): ANG, BATF2, CAPN9, CCNG2, CCNK, DPYSL3, GPR87, HIF1A, ISCA1, KCNH2, MCM4, NOP56, NRP1, RORA, RPS6KA2, SGMS2, SLC6A9, SORBS3, TAOK2, TGFBI, TP53, TPST1, UBE2D1, UNC119
Column: 42003_2021_2140_MOESM6_ESM.txt--SIK1
Caption: Supplemental Data 3

Genes (24): APOBEC3F, CERCAM, COCH, DCN, GAL3ST1, HLA-B, HSPA4L, KLF10, LEAP2, LIF, MARCO, MRPL35, NNT, PC, PPIB, PPP1R15A, PPP1R15B, PRDX3, RHBDF2, SOX9, SYNCRIP, TBCD, TCF7L1, TFRC
Column: 42003_2021_2140_MOESM6_ESM.txt--CLCF1
Caption: Supplemental Data 3

Genes (24): ALDH7A1, ARHGEF12, CAPZB, CCR1, CD14, CSF1, GATA3, HES1, HMGA1, IDH1, JUP, LATS2, MDH2, MRPS18B, NFS1, NRTN, NUDT15, SCD, SIAH2, TFPI2, TGFB2, TGM2, TLE3, USO1
Column: 42003_2021_2140_MOESM6_ESM.txt--NFE2L2
Caption: Supplemental Data 3

Genes (24): ABCA1, ADGRL4, DOCK2, DUSP5, EIF2AK2, EPRS1, F2RL2, FKBP5, GNAO1, HSPA9, IKBKG, IRF5, MBL2, NFKBIB, NT5E, NUCLEOLIN, PGRMC1, PLAC8, PPP2R5B, PSIP1, SERPINA1, SGCG, SMPX, TGFA
Column: 42003_2021_2140_MOESM6_ESM.txt--FOSB
Caption: Supplemental Data 3

Genes (24): C3, CASP3, COX7B, CTTN, CYP17A1, DDX39A, DEGS1, DSC3, FBP1, IDH1, ISCU, ITGB3, KPNA2, LYPD3, MRPL15, RAD23B, ROS1, SLAMF7, SLC2A1, STC2, TNNC1, UCK2, UNG, ZNF277
Column: 42003_2021_2140_MOESM6_ESM.txt--PER1
Caption: Supplemental Data 3

Genes (24): ACTB, AMFR, ARPP19, ATP2C1, CA2, CFD, E2F2, EPB41L3, GTF2H1, HMGCS2, HSP90AB1, ISOC1, LDHB, MARCHF2, MRPS15, MYLK, PDLIM4, PNMT, PYGL, SMC4, SNRPB, TPD52, TPST2, USP16
Column: 42003_2021_2140_MOESM6_ESM.txt--NFAT5
Caption: Supplemental Data 3

Genes (24): AKT1, ALDH3A2, ARFGEF1, CDKN1B, COX8A, CP, CTHRC1, EGF, IFITM3, NADSYN1, NDP, NDUFV3, P2RY14, PCSK1N, PHKG1, RB1, RPA1, RPL34, SERTAD1, SYNPO, TNNI1, TOMM70, TUBG1, UCP2
Column: 42003_2021_2140_MOESM6_ESM.txt--ATP2B1
Caption: Supplemental Data 3

Genes (24): ARG2, BAG1, BTG2, CD9, DHRS7B, ECM2, FGF13, FUCA1, HMGN2, HSP90B1, INHBB, MTHFD2, MX1, MYH9, NDST3, PPP2R2C, PSEN1, RIPK2, SRPK1, STAT3, SYNJ1, TCIRG1, TUBA4A, UMPS
Column: 42003_2021_2140_MOESM6_ESM.txt--IL12B
Caption: Supplemental Data 3

Genes (24): ABLIM1, BHLHE40, CDKN1C, CRLF1, ERO1A, FN3K, HNF4A, HRAS, HUWE1, IDH2, IFNG, IKBKB, ISCU, LIPA, LMNB1, MAD2L1, MIGA2, MSR1, NCOA3, PLVAP, PPP2CB, RXRA, SRSF10, WEE1
Column: 42003_2021_2140_MOESM6_ESM.txt--IL6ST
Caption: Supplemental Data 3

Genes (24): ABCG2, ABI1, ADAM17, APP, AREG, CALB2, COL6A1, DHX15, GCNT1, GRHPR, GSR, HLA-A, MGLL, MMP9, NR6A1, PCSK9, POLR2F, PRDX4, PSMC4, PTGIS, PTPRE, REG1A, SNRPD1, SORD
Column: 42003_2021_2140_MOESM6_ESM.txt--SLC16A6
Caption: Supplemental Data 3

Genes (24): ABCB1, ACTC1, AVL9, CASP8AP2, CCL25, DAAM1, DGKG, F2R, FASN, IL15, IL6, ITSN1, MAPRE3, MCM4, MDK, NQO2, PCK1, PHF5A, PITPNB, RNF144B, ROCK1, SOCS5, TNFRSF11B, TPBG
Column: 42003_2021_2140_MOESM6_ESM.txt--ABCA1
Caption: Supplemental Data 3

Genes (24): ADAMDEC1, AGPAT4, ALDH3B1, CEP192, CHPT1, CLCA2, DHCR7, EPRS1, FASTKD4, GNG2, GZMA, INHA, IRF8, MCM7, NDUFC2, OCEL1, PCDH7, PEMT, PKD1, RNH1, RPS5, RSAD2, SMARCC1, TGFBI
Column: 42003_2021_2140_MOESM6_ESM.txt--HES1
Caption: Supplemental Data 3

Genes (24): ACO2, ADRA2C, BUB1, CCDC28A, CCT7, CDK8, CGRRF1, GALK2, GAS1, HKDC1, HSPA5, IFNAR2, IRF8, ME1, MRPS22, MYBBP1A, PTGER3, RREB1, SH3BGR, SHMT1, SLC12A2, SPHK1, SRD5A1, TAP2
Column: 42003_2021_2140_MOESM6_ESM.txt--BCL6
Caption: Supplemental Data 3

Genes (24): BARD1, CD74, CMBL, CSRNP2, CTH, EIF4G3, ELOVL5, FYB1, GEMIN4, GMFB, GMPS, GUCY1B1, HDGF, IL18RAP, LONP1, MAP7, NDST2, NOTCH1, NOTCH2, POR, PRPS1, PRSS2, RABEP1, TUBG1
Column: 42003_2021_2140_MOESM6_ESM.txt--IRS2
Caption: Supplemental Data 3

Genes (24): ABI1, ACP5, ACVR1B, AHCY, AMIGO1, ATP6V0E1, CADM1, DIAPH3, DYNLT3, HTR1B, IL7R, KIF2A, KLF4, MTHFD2L, NEDD4L, NMT1, PLEKHG2, RAPGEF6, RPS6, RTP4, SCG3, TNPO2, TSC2, UBC
Column: 42003_2021_2140_MOESM6_ESM.txt--SLC2A3
Caption: Supplemental Data 3

Genes (24): ABLIM1, ADIPOR2, ATP5PO, BMP2, CACNA1H, CASP4, CCL7, CD276, FGF16, NUP153, OXTR, PHYH, PPIF, PPP4C, PRAF2, PTGES3, RAF1, RBM4, RICTOR, SLC10A3, SMAD3, SNRPB2, TGFB1, TPBG
Column: 42003_2021_2140_MOESM6_ESM.txt--CEBPD
Caption: Supplemental Data 3

Genes (24): ALDH6A1, ANKZF1, BCL2L11, BPGM, CCL5, CHST2, F10, FAS, FDPS, GAMT, GPX2, GSTO1, IL2RB, MAP3K20, MPC1, NUFIP1, PRDX3, PSMC3IP, PSMC4, SCG2, SNX10, SOX3, TENM2, XPNPEP1
Column: 42003_2021_2140_MOESM6_ESM.txt--IL23A
Caption: Supplemental Data 3

Genes (24): BRCA1, CAMK2B, CDC20, CDC25A, CDKAL1, CIRSR, CTSH, CXCL6, DBT, DYNC1H1, ENG, GPI, HSPA8, IL6, ITGB3, KRT17, METTL3, NLGN3, OGFR, SAP30, SLC24A3, TAT, TWSG1, XRCC6
Column: 42003_2021_2140_MOESM6_ESM.txt--SMAD3
Caption: Supplemental Data 3

Genes (24): AFG3L2, ARL4A, CDC42SE2, EPHB3, F8, FGR, FSCN1, G3BP1, GFPT2, KIF1B, MARCHF6, MMP1, NDUFS3, PDAP1, PLK4, PNN, RAB17, RBCK1, RBM5, SHOX2, SKAP2, SLC6A6, TM7SF3, TUFM
Column: 42003_2021_2140_MOESM6_ESM.txt--TAP1
Caption: Supplemental Data 3

Genes (23): APOA4, ARHGEF7, COX6C, ELF3, GADD45B, HSD17B10, HTRA2, HUS1, IL18RAP, JUP, MAP3K1, MAST4, NKIRAS1, PLAGL1, PLAU, RRAS, RRP9, SELE, SGK1, SRI, STARD4, TNFAIP3, ZBTB16
Column: 42003_2021_2140_MOESM6_ESM.txt--MSC
Caption: Supplemental Data 3

Genes (24): ACP1, APLP1, APP, BUB1, CAP1, CAPG, CASP7, CDC45, DMD, DYNLL2, GNG11, IGSF3, IL6, KCNK5, LDHC, LYSMD2, MRPL3, NOD2, PTPN14, RAB34, RBBP7, RIBC2, RPE, ST14
Column: 42003_2021_2140_MOESM6_ESM.txt--IFIH1
Caption: Supplemental Data 3

Genes (24): AKAP10, AKAP12, APLNR, ARPC5L, B4GALT4, BTRC, C5AR1, CAP2, CIDEA, CSF2RB, CXCL13, ELF1, EXOC4, MBL2, MEIS1, MYO1E, NCOR2, PDS5B, PLPP1, PRDX3, PTCD2, SKIL, TSPYL2, TYMS
Column: 42003_2021_2140_MOESM6_ESM.txt--IL15RA
Caption: Supplemental Data 3

Genes (24): ACTA1, BIN1, CAPG, DEPDC1, EMP3, ERAP2, GPI, HNRNPU, ILF2, ITGB4, MAP3K1, MGST3, MOCS2, MXRA5, NGB, NOP56, PGLS, RPS6KA2, SLC3A2, SPRY4, ST3GAL5, TES, TGFB2, UQCRQ
Column: 42003_2021_2140_MOESM6_ESM.txt--TNIP2
Caption: Supplemental Data 3

Genes (24): ASB7, C1R, CBL, CLEC5A, EIF2S2, EIF5A, ENPEP, FOXC2, HTRA2, ISG20L2, KIF5A, MXD3, NMU, NOTCH2, PEX14, RRAGD, S100A4, SCN9A, SLC66A2, SOD3, SRSF2, TIAL1, VCPIP1, VDAC3
Column: 42003_2021_2140_MOESM6_ESM.txt--BCL3
Caption: Supplemental Data 3

Genes (24): BCKDHA, BCL6, CASP3, CD9, CXCR4, FOXO4, GLS2, HSD17B2, HSPA1A, IER3, IL6ST, IMPDH2, LALBA, LDLRAP1, MT2A, MYO15A, NTM, PPP1R8, RFC1, RPS3A, SDCBP, SHE, TACR3, TH
Column: 42003_2021_2140_MOESM6_ESM.txt--PANX1
Caption: Supplemental Data 3

Genes (24): ALDH9A1, ANGPTL3, ATP2A2, CCND3, CMKLR1, COL5A1, COX6A1, EFS, ENO2, GALNT1, GSPT1, LRP10, LRPPRC, NIN, NUP98, PDCD2L, PDLIM5, RAF1, RNASEH2A, SF3B3, SLC4A4, SLC5A5, SYNGR1, VAV2
Column: 42003_2021_2140_MOESM6_ESM.txt--FJX1
Caption: Supplemental Data 3

Genes (24): AKT3, CCND3, CDKN2A, CHST8, DLD, DNAJB9, EWSR1, FAS, GGA2, GPC1, IKZF1, KRT5, MEP1A, NEK7, NFKBIA, NOP16, NOTCH4, PC, PFKM, PRMT2, RETSAT, RHOT2, SH3BP5, ST8SIA4
Column: 42003_2021_2140_MOESM6_ESM.txt--EDN1
Caption: Supplemental Data 3

Genes (24): ADRA2B, AK2, ALDH3B1, ARL2BP, BDNF, CCL13, COL6A2, ECH1, HDLBP, HMBS, KIF5B, LRIG1, MAP4K3, MERTK, NHLH2, PDLIM5, SELENOS, SORBS2, SRSF7, SYMPK, TMT1B, TST, WDR33, ZNF112
Column: 42003_2021_2140_MOESM6_ESM.txt--EIF1
Caption: Supplemental Data 3

Genes (24): ADAM12, ANGPT1, BAIAP2, CDC42EP1, CEBPB, CIT, CYP2E1, DTNA, ENDOD1, GCLC, GNL3, HACL2, LTA, MTF2, MYCN, RHOT2, RIT1, RPL3L, ST8SIA4, STX4, SWAP70, TFAP2B, THSD4, TOP2A
Column: 42003_2021_2140_MOESM6_ESM.txt--BMP2
Caption: Supplemental Data 3

Genes (24): BAX, BCAT1, CKB, CLIC3, E2F4, EXOSC7, FCER1G, FKBP4, HNF4A, ING3, KIFC3, LY75, NCAN, P4HA2, PECAM1, PIK3R5, PVR, RETSAT, SKAP2, SLC39A8, UBQLN1, VCL, VPS50, XCL1
Column: 42003_2021_2140_MOESM6_ESM.txt--DUSP4
Caption: Supplemental Data 3

Genes (24): ATOH8, BCL3, CD80, CLIP1, CXCL12, HTATIP2, IL2RB, IRAG2, JPT1, LGALS3, LTF, MADCAM1, MRPL23, MTRF1, NDUFB7, NXT1, PECAM1, RABGAP1L, SOD1, SPARC, STAB1, STIP1, TAPBP, TGM2
Column: 42003_2021_2140_MOESM6_ESM.txt--PDLIM5
Caption: Supplemental Data 3

Genes (24): ATP4A, CCSER2, DAPP1, DUSP2, ETS1, GLUD1, H1-2, IRF1, ITGA9, MED24, NAV2, NOS2, PDGFRB, POP7, PURA, RAD23B, SLC19A1, SLC1A5, SLC7A11, SPDEF, STK38L, TGM2, TNFAIP3, VAMP5
Column: 42003_2021_2140_MOESM6_ESM.txt--ICOSLG
Caption: Supplemental Data 3

Genes (24): ABCB8, ABCF2, AK3, ARPP21, CD86, CDH13, DNTTIP2, HOXB9, ICAM4, IL18BP, IRF8, KHNYN, MEIS2, PNP, PTPN6, RPL9, RPS10, RRP12, SLIT2, SLN, SNAP91, SUPV3L1, SYNCRIP, YWHAE
Column: 42003_2021_2140_MOESM6_ESM.txt--GFPT2
Caption: Supplemental Data 3

Genes (24): ADCY1, AGER, ATP2B4, BCAT1, EIF2S1, EVI5, GRPEL1, ITIH1, MBOAT2, MXD4, NFYC, NINJ1, NOTCH2, P2RX4, PAFAH1B1, PHB1, RAPGEF5, SELENBP1, SERPINB2, SLC66A3, TRO, WWTR1, XYLT2, ZNFX1
Column: 42003_2021_2140_MOESM6_ESM.txt--KLF2
Caption: Supplemental Data 3

Genes (24): ABI1, AP4B1, ARID5B, ARTN, ATP5MC1, ATP6V0A1, CD36, CEP72, CLDN5, COLGALT1, DDX21, DHCR7, ETV4, FOSL2, IL9, LYAR, PDP1, POR, SEC61A1, ST6GALNAC2, TFPI2, TLX1, TNFRSF1B, WRN
Column: 42003_2021_2140_MOESM6_ESM.txt--TNC
Caption: Supplemental Data 3

Genes (24): ACSM1, ADCY9, ADD3, ALDH6A1, APOL6, CAST, CD86, CSNK1D, CX3CL1, CYC1, EFHD1, GPNMB, GPX7, H2AZ2, HMOX1, IL27RA, MICB, MPZL1, PAN2, PFKL, PIK3CG, PPIA, SULT2B1, UCP2
Column: 42003_2021_2140_MOESM6_ESM.txt--SERPINB8
Caption: Supplemental Data 3

Genes (22): AKAP1, APOD, CCT6A, CHST4, DYNLT3, DYRK3, ITIH1, OAT, ODF2, P2RY4, PABPC1, RAD9A, S100A13, SLC28A2, SPC24, STAT4, TGFB3, TPH1, TYR, UQCR11, WASL, WIPF1
Column: 42003_2021_2140_MOESM6_ESM.txt--MXD1
Caption: Supplemental Data 3

Genes (733): AATF, ABCC8, ABHD5, ACAD11, ACCS, ACER3, ACP6, ACVR1, ADI1, ADIPOR1, AGA, AGBL5, AGR3, AIMP2, AK2, AKAP13, ALDH18A1, ALG13, ALMS1, ALS2, AMPD3, ANKHD1-EIF4EBP3, ANKRD40, ANKRD50, AP4M1, APIP, APPL2, ARFGAP3, ARFGEF2, ARFGEF3, ARHGEF11, ARHGEF3, ARL13B, ARL17B, ARL8A, ASAP2, ASAP3, ASB8, ASCC3, ASNSD1, ATF7, ATG9A, ATIC, ATN1, ATP11B, ATP1A1, ATP5IF1, ATP6AP2, ATP7B, ATP9A, ATR, ATXN2L, AUP1, B3GNT5, BCAM, BCL9, BCLAF3, BCOR, BET1L, BLTP2, BOD1, BRD2, BRD8, BTBD16, BTBD7, BTBD9, C16orf46, C22orf39, C2CD3, CACNA1D, CATSPER2, CCAR1, CCDC122, CCDC144A, CCDC6, CCDC91, CCL3, CCL3L3, CCT3, CCT5, CD276, CDC42EP5, CDH7, CDK11A, CEMIP2, CEP104, CEP192, CEP83, CFAP44, CFAP70, CHD1L, CHDH, CHKA, CHMP2A, CKAP5, CKMT1B, CLINT1, CLK2, CLK3, CLXN, CNNM3, CNOT3, CNOT8, CNPY2, COG4, COPS6, CORO2A, COX7A2L, CPNE4, CPSF7, CRISP3, CRLF3, CRY1, CRYBA2, CRYBB2, CSGALNACT1, CSNK1D, CSNK2A1, CSTF2T, CTAGE9, CTBP2, CTCF, CTNNAL1, CTNNBL1, CTPS2, CTSL, CUL7, CWC25, CYB561D2, CYFIP2, CYTH3, DAP3, DCAF1, DCAF4, DDI2, DDX23, DDX27, DDX42, DDX47, DDX55, DEFB112, DGUOK, DHRS4, DHX16, DHX35, DIP2B, DLX1, DNAH1, DNAJC11, DNAJC2, DNAJC21, DNMT3A, DRC4, DROSHA, DSC2, DSG2, DXO, DYNC1I2, ECE1, EDC3, EIF2AK1, EIF2AK3, EIF2B2, EIF2B4, EIF2B5, EIF3B, EIF3CL, EIF4G3, ELMO2, ELMOD3, ELOVL2, ELOVL5, EMC1, EML6, EP400, EPCAM, EPRS1, ERG, ERV3-1, ERVK3-1, ETFDH, EXOC7, F3, F5, FAIM, FAM156A, FAM193A, FAM222B, FARP2, FASTKD3, FAT1, FBXW8, FHDC1, FLOT1, FLOT2, FMC1-LUC7L2, FMNL2, FNBP4, FNIP2, FOS, FRK, FRYL, FTSJ3, FUBP3, GABRB3, GALNT11, GCN1, GDE1, GEMIN5, GHR, GK5, GLB1, GNB1, GNL2, GOLGA4, GOLGA8A, GOLPH3L, GON4L, GORASP1, GP2, GPATCH2, GPATCH4, GPR75, GPRC5D, GRIP1, GRPR, GSTCD, GSTM1, GSTM3, GTF2A1L, GTF2F1, GTF3C2, GTF3C3, GUCY1A1, HARS2, HBD, HDAC1, HDAC6, HDLBP, HEATR1, HECTD1, HECTD4, HERC2, HINFP, HINT1, HIPK2, HIVEP3, HLA-DPA1, HLA-DPB1, HMGXB4, HOMER2, HS2ST1, HSPA1A, HSPB2, HUWE1, IAH1, ICE1, IDH3B, IGL, IGLL5, IGSF3, IK, IL17RA, IL20RA, ILF2, INO80B, INTS3, IPO9, ISG20L2, ITGB1BP1, ITGB3BP, ITPR1, ITPR3, JADE1, JCHAIN, KANSL1, KANTR, KCNC2, KCNH8, KCNMB3, KCNN4, KDM5B, KDM5C, KHDC4, KHDRBS3, KIAA1217, KIAA1549, KIF13B, KIF1B, KIF21A, KLHL23, KNSTRN, KRTAP5-7, KXD1, LAMC1, LAMC2, LARP4B, LARS1, LAS1L, LEO1, LGALS7, LGALS8, LHX4, LIAT1, LIMCH1, LOC102724971, LPCAT3, LRIG1, LRP2BP, LRRC37A, LRRC37A2, LRRC37A3, LRRFIP1, LSG1, LTBR, LTV1, MAB21L3, MAEA, MAN2A2, MAP1LC3B, MAP1LC3BP1, MAP3K5, MAP7, MAPDA, MAPK8IP1, MARVELD2, MDC1, MDN1, MED23, METAP1D, METAP2, METTL1, MFSD6, MGAT4B, MIS12, MLEC, MLXIP, MPDZ, MPV17, MRNIP, MRPL58, MRPL9, MRPS17, MRPS5, MRPS7, MSH2, MSTO1, MTERF4, MTMR2, MTO1, MTPAP, MTRR, MXRA7, MYEF2, MYO1E, MYO9B, NAA35, NAA50, NAA60, NADSYN1, NANOGP8, NAPEPLD, NARS2, NBEA, NBEAL2, NBPF15, NCALD, NCOA5, NCSTN, NDST2, NFATC2, NFIB, NIF3L1, NKAIN1, NME4, NOL8, NOL9, NOM1, NOMO2, NONO, NPC1, NPIPB15, NPIPB7, NPLOC4, NPY4R, NQO1, NRG4, NSMAF, NSUN2, NSUN4, NUDT9, NUP153, NUP210, NUS1, OCLN, ODF2, OGDHL, OMA1, OPHN1, OR2AK2, OR2L8, OR2T29, OR4F29, OSBPL2, PA2G4, PABPC1L, PABPC1L2A, PACS1, PACSIN2, PAF1, PALS1, PARD3B, PAXIP1, PCDHB13, PCDHB9, PCDHGA8, PCGF3, PCLO, PCNT, PCNX2, PDCD6, PDE3B, PDE9A, PDGFA, PDHA1, PEDS1, PEX10, PGAP6, PHACTR4, PHF12, PHF2, PHKA1, PHKA2, PHLDB2, PIK3R4, PILRB, PIP5K1A, PITHD1, PLA2G2A, PLA2G7, PLEKHH1, PLEKHM3, PLGLB1, PLXNA3, PM20D1, PM20D2, POGZ, POLR1A, POM121, POM121C, POTEB2, POTED, PPFIA1, PPIL3, PPIP5K1, PPM1B, PPM1G, PPM1H, PPP3CA, PPP4R1, PPRC1, PRAC1, PRDM4, PRELID1, PRICKLE4, PRIM2, PRIMPOL, PRKAG2, PRKCD, PRKRIP1, PRMT5, PRPF38B, PRPF4, PRPSAP1, PRSS8, PRUNE2, PSMB4, PSMD1, PSMD13, PSMD3, PSMG4, PSPH, PTAR1, PTPN3, PXDN, QTRT2, RAB3B, RABGAP1, RABL2A, RACK1, RAD52, RAD54L2, RALGAPA2, RALGAPB, RANBP10, RAP1GAP2, RARS1, RBBP5, RBBP6, RBM28, RBM3, RBM33, RBM34, RBM5, RBM6, RBMX2, RC3H1, RCC2, RELA, RER1, RERE, REXO2, RFPL2, RGPD2, RGPD3, RGS17, RHPN2, RIOK1, RIOX2, RMND5B, RNF135, RNF138, RORC, RPF1, RPGR, RPRD1B, RPS12, RPS4X, RRP12, RSL1D1, S100A1, S100A13, SAFB2, SAMD13, SAMD4B, SART3, SASS6, SATB2, SBNO1, SCMH1, SDE2, SDR42E1, SEC11C, SEC16A, SEC24D, SEL1L3, SELE, SELENOP, SERGEF, SETD5, SETD7, SFSWAP, SH3RF1, SH3YL1, SIDT2, SIPA1L1, SIRAL2, SLC10A7, SLC22A23, SLC25A13, SLC25A5, SLC26A2, SLC35A5, SLC35B4, SLC35E2B, SLC44A4, SLC44A5, SLC4A1AP, SLFN12, SMAD5, SMARCB1, SMN2, SMYD3, SNRNP200, SNRNP40, SNRPA1, SNX1, SNX19, SNX31, SOX9, SPATA20, SPATA32, SPATS2, SPDL1, SPEN, SPIDR, SPIRE1, SRBD1, SRCAP, SRGAP3, SRP68, SSR2, SSRP1, ST14, ST6GAL1, STEAP4, STIP1, STK39, STK40, STON1-GTF2A1L, STRBP, STRN, STXBP1, STYXL1, SUGP2, SUMF1, SYNJ2, SYVN1, TACC2, TAF1, TAF1L, TAF5L, TAMM41, TANC1, TARS1, TBC1D16, TBC1D22B, TBC1D3B, TBC1D8, TDRD1, TENM1, TESK2, TET3, TFAP2A, TFEB, THADA, THOC2, TIGD7, TJP1, TLCD3A, TLE1, TM9SF4, TMC5, TMC7, TMED6, TMEM131, TMEM144, TMEM178A, TMEM178B, TMEM26, TMEM39A, TMEM45B, TMEM87A, TMT1A, TMTC4, TNFRSF17, TOX4, TP53BP1, TPO, TRAPPC10, TRIM14, TRIM27, TRIM37, TRIM52, TRIM66, TRRAP, TRUB2, TSC2, TSGA10, TSLIG1, TSLIG3A, TTC19, TTC21A, TTC27, TTLL1, TTLL5, TTYH3, TUBA3C, TULP3, TYW1B, UBAP2L, UBE2Q1, UBE4B, UBN1, UFM1, UPK3BL1, USP22, USP36, USP39, USP4, USP42, USP6, UTP15, UTP20, UVSSA, VPS13D, VPS52, VPS53, VWA2, WASHC2C, WBP1, WDR27, WDR3, WDR45B, WDR55, WDR70, WHAMM, WSB2, WWP2, XRRA1, XYLB, YLPM1, YY1AP1, ZBED4, ZBTB40, ZC3H14, ZFAND4, ZMYND8, ZNF117, ZNF135, ZNF211, ZNF227, ZNF263, ZNF266, ZNF3, ZNF318, ZNF337, ZNF341, ZNF404, ZNF514, ZNF518B, ZNF528, ZNF587B, ZNF614, ZNF671, ZNF7, ZNF721, ZNF75A, ZNF765, ZNF814, ZNF83, ZNF875, ZSWIM6
Column: 42003_2021_2140_MOESM7_ESM.xlsx-Fig2_-_sheet1-gene
Caption: Supplemental Data 4

Genes (20): ATP1A1, CRYBB2, ELOVL2, GSTM1, GSTM3, IL20RA, LRRC37A, NME4, OPHN1, PLA2G2A, POM121C, PPIP5K1, PRIM2, PSPH, SNX31, SPINK1, TENM1, TNFRSF17, TUBB8, UPK3BL1
Column: 42003_2021_2140_MOESM7_ESM.xlsx-Fig2_-_sheet2-gene
Caption: Supplemental Data 4

Genes (477): AARSD1, ABCA10, ABCA5, ABCC4, ABHD17C, ABHD3, ABLIM3, ACAD8, ACTN3, ACVR1C, ADCK1, ADCY10, ADHFE1, ADORA2A, ADPRM, ADTRP, AGER, AKAP4, AKAP8L, AKR7L, ALDH7A1, ALKBH1, ALOXE3, ANG, ANKK1, ANKRD16, ANKRD22, AOC2, AP1G2, ARHGAP45, ARMC10, ARMC12, ARMC9, ATG12, ATP6V0B, AZIN2, BBS4, BBS5, BCAT2, BCCIP, BCL2L14, BCL7B, BCS1L, BNIP1, BNIP3, BOK, BTBD16, BTN2A1, C1QTNF9B, CABP7, CACTIN, CASP7, CCDC136, CCDC141, CCDC152, CCDC167, CCL4L1, CCNB3, CD164L2, CDC16, CDC25B, CDK10, CES3, CETP, CFAP36, CHST10, CHURC1, CIB1, CIB2, CIB3, CLBA1, CLDN15, CLYBL, CNPY3, COL28A1, COL9A3, COLQ, COTL1, CPNE7, CPT1B, CRLF1, CRYBB2, CSMD1, CTNS, CTXN3, CUTC, CYP1A1, DCXR, DDX5, DDX51, DECR2, DEF6, DEGS2, DHX34, DIP2A, DIS3L2, DLGAP2, DLX4, DNASE1L1, DNASE1L2, DOC2A, DOK7, DPYSL4, DRC5, DTNB, DUSP28, E4F1, ECI1, EFCAB12, EIF5A, ELOB, ELOVL2, EMILIN2, EML2, ENO3, EPOP, EPS8L1, EPS8L2, EVL, EXO5, EXOC3L4, EXOSC9, FAAH2, FABP9, FAHD2A, FAM111A, FAM133B, FAM3A, FAM86B2, FANK1, FASTKD4, FBXO10, FDX2, FDXR, FGF22, FGFR4, FGFRL1, FHDC1, FHOD1, FKBP1B, FMO4, FMO5, FOXD4, FOXD4L1, FOXH1, FRA10AC1, FXYD2, GAL3ST2, GALM, GAMT, GATA4, GCDH, GEMIN7, GET4, GGA1, GGACT, GLIPR2, GNA15, GNG13, GNMT, GOLT1A, GP6, GPR101, GPR61, GPT2, GRTP1, GSTM3, H2BC9, H3C8, HACL2, HDGFL1, HEATR4, HEXD, HMBS, HMG20B, HOXC10, HOXC11, HOXC12, HOXC13, HOXC5, HPGD, HSD3B7, HSF4, HSH2D, HYAL3, IDH2, IDI2, IFI35, IGFLR1, IL17RC, INHA, IRF3, IRF7, ITPA, IZUMO1, IZUMO4, JAKMIP1, JAKMIP3, JMJD6, JSRP1, KAT2A, KCNAB3, KCP, KDM8, KIF12, KIFC2, KLK4, KPTN, KRT72, KRTAP9-2, LAT2, LCA5L, LMO7, LRRC23, LRRC36, LRRIQ3, LRRN4, LRSAM1, LSM10, LVRN, MAK, MAST2, MBD3, MC1R, ME3, MEIS3, MESP1, METTL27, METTL3, MICAL1, MIOX, MIPEP, MKNK1, MLPH, MNMIP1, MORN5, MPST, MRFAP1L1, MRM3, MRPL43, MSI1, MSS51, MSTN, MT2A, MTG2, MYH15, MYO15B, MYO1B, NAA38, NADK, NAGPA, NBPF1, NBPF4, NCDN, NEU4, NEURL4, NME5, NMRK1, NT5C2, NT5C3B, NT5M, NTN5, NUTM2A, NUTM2F, NXF1, OPHN1, OR2B11, OR2G6, OR2L13, OR2L2, OR2L8, OR2M4, OR2T12, OR2T4, OR5T2, OR6C75, OSGIN1, P2RX5, P2RY11, PACSIN1, PAH, PAQR6, PARP10, PARP12, PASK, PCBD1, PCED1A, PCP2, PCSK4, PCYT2, PEBP4, PGAP3, PHYKPL, PIGZ, PLA2G10, PLCXD1, PLEKHG6, PLIN5, PLK5, PM20D1, PNPLA7, POLN, POLR2J2, POLR2J3, PON1, POTED, PPAN, PPARD, PPEF1, PPIL2, PPM1J, PRH1, PRIM2, PRR22, PSMG1, PSPH, PTCRA, PTPMT1, PTPRM, PTPRZ1, PWP2, PYROXD2, QRICH2, R3HDM4, RAB24, RABEP2, RAMP1, RASSF7, RBBP8NL, RBM11, REEP5, REEP6, RETNLB, RHCE, RHD, RIPOR3, RPGRIP1, RPL9, RPP38, RPS10, RPS27L, RPS6KB2, RRS1, RSRP1, SAMD3, SCART1, SCGB3A2, SCML1, SCNN1D, SDR9C7, SEC16B, SELENOO, SELENOP, SERPINC1, SH2D4B, SH3GLB2, SHD, SIAH2, SIRT5, SLC12A3, SLC22A10, SLC23A1, SLC25A19, SLC25A48, SLC36A1, SLC3A2, SLC49A3, SLC4A5, SLC66A3, SLC6A11, SLC6A3, SLC7A13, SLC7A9, SLC9A5, SLC9B2, SMUG1, SNAI3, SNAPC2, SNRPD1, SNX31, SOFU1, SPATA2L, SPATA6L, SPDYE2, SPINK1, SPINK2, SPON2, SPPL2B, SPRN, SPSB2, SRR, ST18, ST7L, STAP1, STAP2, STARD10, STKLD1, STRC, SULT1A1, SURF1, SYCP2L, SYK, SYMPK, SYTL1, TARBP2, TBX10, TEN1, TENM1, TERB2, TEX264, TEX36, TFF3, THOP1, TICAM1, TIGD6, TMCO4, TMED6, TMEFF2, TMEM150C, TMEM216, TMEM220, TMEM232, TMEM52, TMEM71, TMEM80, TMUB2, TMX4, TOP1MT, TRAPPC6A, TREML4, TRMO, TSPAN10, TSPO, TSSC4, TTC12, TTC24, TTC38, TTC7B, TTLL3, TUBB8, UBE2G2, UBQLN3, UCK1, UGT1A3, UGT1A5, ULK4, UNC5CL, UPF3A, UPK1B, UPK3A, UQCC2, VAMP1, VCX3A, VSX2, WDR45, WDR93, XAGE3, XKR8, XPO6, YBEY, ZBTB32, ZBTB48, ZBTB49, ZGLP1, ZKSCAN5, ZNF155, ZNF18, ZNF276, ZNF385A, ZNF446, ZNF586, ZNF692, ZNF839, ZNF90, ZNG1A, ZPR1, ZSCAN21
Column: 42003_2021_2140_MOESM4_ESM.xlsx-Sheet1-Table_S1_Genes_differentially_expressed_between_African_American_AAM_and_White_EAM_in_TCGA_-prostate_and_our_cohort
Caption: Supplemental Data 1

Genes (615): AATF, ABCB10, ABCB7, ACAP2, ACER3, ACOX1, ACVR2B, AFG1L, AGA, AGO1, AGXT, AKAP3, ALG10B, AMBRA1, AMER3, AMMECR1, AMPD3, ANKLE2, ANKRD34B, ANKRD65, AP3B2, API5, APIP, APLP1, AQR, ARB2A, ARF3, ARHGAP1, ARHGAP35, ARID5B, ARL17A, ARMCX2, ARNT, ARNT2, ARSB, ASAP3, ASCC1, ASCC3, ASH1L, ATF6, ATIC, ATL2, ATP10A, ATP11B, ATP1A1, ATP2A2, ATP2C2, ATP9A, ATP9B, ATXN7L3B, B3GNT6, BABAM2, BAG5, BAG6, BCAS3, BCL7A, BCL9L, BCR, BEND3, BLOC1S6, BLTP2, BPI, BROX, BTBD7, BTBD9, CABYR, CAD, CALCA, CAPRIN1, CASTOR2, CBLC, CBLN1, CBX6, CCDC122, CCDC163, CCDC47, CCDC6, CCKAR, CCNI, CCNY, CD24, CD276, CD300C, CDC73, CDCA7, CDCP1, CDH1, CDH13, CDH7, CDK17, CELF1, CELSR2, CENPI, CEP104, CEP57, CHD4, CHML, CHRM3, CHST13, CIDEB, CLSTN1, CLTC, CNDP1, CNNM3, CNOT8, COP1, COPA, CPD, CPT1A, CRB2, CRIPT, CRIPTO, CRIPTO3, CRYBG3, CSNK2A1, CSNK2A3, CST2, CST6, CTAGE1, CTDSP2, CTIF, CTNNB1, CTSL, CYB5R4, CYFIP1, CYP20A1, DAG1, DCTN1, DCUN1D1, DDB1, DDC, DDX1, DENND5B, DESI2, DGKH, DIAPH2, DISP2, DLG1, DSG2, DSTYK, DUSP4, DYM, DYNLL2, DYRK1A, EAF1, ECE1, ECT2, EIF2AK3, EIF2AK4, ELOA2, ELP4, EMC1, ENPP1, ENPP4, ENTPD2, EPC2, EPHB4, EPM2AIP1, EPPK1, EPRS1, ETV3L, EXOC4, EXOSC6, EXT2, F11R, F3, FAM114A1, FAM149A, FAM168B, FAM186B, FAM81A, FAT1, FBRS, FBXL18, FBXO38, FEZF2, FGF19, FIGNL1, FKBP1A, FKBP9, FN3K, FNDC3B, FOCAD, FOXB2, FOXK1, FOXO3, FOXP1, FRRS1, FRRS1L, FYCO1, FZD4, GAA, GABRB3, GALNT1, GAN, GANAB, GAREM1, GATAD2B, GBE1, GCN1, GDAP1, GDAP2, GID8, GLG1, GLO1, GLRX, GMPS, GNL3L, GOLPH3L, GORASP1, GOSR1, GP2, GPATCH11, GPR107, GPRASP3, GRIK1, GRIP1, GRPR, GSK3B, GSPT2, GSTCD, GTF2A1L, GTF3C3, GUCY1B1, GYG1, H6PD, HDAC2, HDAC4, HDAC9, HEATR1, HECTD4, HEXA, HIPK2, HIVEP3, HNRNPUL1, HNRNPUL2, HS6ST1, HSD17B12, HUNK, HUWE1, IFNGR1, IFT122, IGF2R, IL13RA2, IL1RAP, IL20RA, IMMT, INCENP, INSM1, INSR, INTS1, INTS7, IP6K1, JADE1, JAG1, KAT6B, KAT7, KBTBD4, KCNA4, KCNC2, KCNK1, KCNK2, KDELR3, KDM1A, KDM5B, KHSRP, KLF11, KLF13, KLHL24, KLK14, KPNA6, KRABD5, KRT75, LAMA5, LAMC1, LAMP2, LARP4B, LCT, LDLRAD2, LEKR1, LGALS8, LILRA1, LMAN1, LMBR1, LMBRD2, LOXHD1, LRRC1, LRRC31, LRRC37A, LRRC37A2, LRRK1, MACO1, MAD2L1, MAP1B, MAP7, MAPDA, MAPK6, MAPK8, MARCO, MARVELD2, MBTPS1, MCEMP1, MDGA1, MED12, METAP2, MEX3B, MID2, MIDEAS, MKRN2, MLIP, MLXIP, MMADHC, MMS22L, MRPL35, MRPS30, MSH2, MSH6, MSMP, MTMR2, MTPAP, MYH9, MYNN, MYO1D, MYT1, NAIP, NAPEPLD, NARS2, NATD1, NBAS, NBEA, NBPF14, NCEH1, NCOR2, NCSTN, NDC80, NECTIN3, NF2, NFIB, NFIC, NIPBL, NKAIN1, NMD3, NME7, NMT1, NNT, NOL9, NONO, NOS1AP, NPC1, NPEPPS, NPY4R, NQO1, NR2E1, NRP1, NRSN2, NUMA1, NUP133, NUP155, OCIAD2, OCLN, OGDH, OGDHL, OLIG3, ORAI2, OSBPL2, OXCT2, PABPC1L2A, PACS1, PACSIN2, PARD3B, PARG, PARP4, PATZ1, PBRM1, PCDHGB6, PCLO, PCNX3, PDE3B, PDS5B, PDSS2, PDZD8, PELO, PGRMC2, PHF3, PHLDB2, PIANP, PIGT, PIK3CA, PIK3R2, PKDREJ, PKP2, PLA2G2A, PLD5, PLEKHB2, PLEKHM3, PNMA6A, POFUT4, POLD3, PPIL3, PPM1B, PPP1CB, PPP2R5E, PPP3R1, PPP4R2, PRIMPOL, PRKG2, PRR12, PRRC2B, PRSS21, PRSS41, PRSS55, PRXL2B, PSCA, PSMD10, PTCH1, PTGFRN, PTPN14, PTPRJ, PTPRK, PTPRS, PWP1, RAD18, RANBP2, RAP1GAP2, RB1, RBBP4, RBM26, RC3H1, REEP3, RERE, RFLNB, RFPL1, RGPD1, RGPD4, RGS17, RHBDD1, RHOA, RIMKLA, RNF135, RNF141, RNF216, RNF39, RPRD2, RREB1, RRM1, SAMD1, SAMD13, SATB2, SAV1, SBNO1, SCG2, SCG5, SEC11C, SEC22A, SEC24D, SEC31A, SERINC3, SETD7, SF3A1, SF3A3, SF3B3, SFT2D2, SFTPB, SIX6, SLC24A1, SLC25A3, SLC25A43, SLC25A51, SLC35A5, SLC35C1, SLC35F3, SLC39A4, SLC44A1, SLC44A5, SLC5A2, SLC6A20, SLC7A10, SLC9A8, SLU7, SLX4IP, SMAD2, SMAP1, SMC2, SMPD3, SNRNP40, SNX12, SNX27, SORD, SORL1, SOWAHB, SPAG9, SPATS2L, SPHKAP, SPOPL, SPRR2F, SRP9, SSBP3, SSRP1, ST3GAL6, STAB2, STAG2, STAM, STK35, STRBP, STRN, STXBP4, SUDS3, TAFA5, TBC1D16, TBC1D22B, TBC1D5, TCEANC2, TDG, TDO2, TLE1, TM4SF1, TMC5, TMC7, TMED4, TMEM106B, TMEM117, TMEM131, TMEM168, TMEM217, TMEM236, TMEM43, TMEM63C, TMEM94, TMOD3, TMPPE, TNRC6B, TOP2B, TOR1AIP2, TOX3, TPH1, TRIM2, TRIP11, TRIP12, TRMT1L, TSLIG3B, TSN, TSPYL4, TTC27, TTC5, TUBA3D, TUBB, TULP4, TXNDC5, UBE2I, UBE2NL, UBE4B, UBOX5, UCN3, UFSP2, UGGT1, UGT2B10, ULBP2, UNC119B, USP4, USP6NL, USP7, USP8, USP9X, UTP20, VANGL1, VAPB, VDAC2, VPS13D, VPS4B, VPS53, VTI1A, WAC, WASF2, WDR37, WSB2, WSCD1, XKR9, XRCC5, XYLB, YWHAQ, YY1AP1, ZBTB40, ZBTB41, ZBTB8A, ZC3H7B, ZDHHC20, ZDHHC7, ZFP1, ZHX3, ZIM2, ZMYM4, ZMYND8, ZNF117, ZNF197, ZNF264, ZNF286A, ZNF287, ZNF304, ZNF396, ZNF439, ZNF467, ZNF486, ZNF518B, ZNF528, ZNF568, ZNF609, ZNF616, ZNF675, ZNF687, ZNF697, ZNF704, ZNF709, ZNF805, ZNF829, ZNF880
Column: 42003_2021_2140_MOESM4_ESM.xlsx-Sheet1-Unnamed_6
Caption: Supplemental Data 1

Paper: PMC8175556 (part 3 of 3)
